Paper: PMC7312730
Source: Rummagene, which extracts columns of genes from supplementary tables. Genes are given as human symbols even where the study used another organism, and not in the table's order.

Column: ijms-21-03802.nxml--Gene
Caption: and BDNF (Bio-Fab laboratories, Rome, Italy). All primer sequences and details are listed in **Table 2**  List of primer sequences, general conditions, and validation parameters used to perform RT-qPCRCD11bReverseiNOSCOX-2IL-1βIL-6TNF-αIL-10GDNFBDNFHPRTTBP
Genes (7): HPRT1 BDNF PTGS2 TBP IL6 IL10 GDNF
